Paper: PMC9784332
Source: Rummagene, which extracts columns of genes from supplementary tables. Genes are given as human symbols even where the study used another organism, and not in the table's order.

Column: peerj-10-14552-s004.xlsx-Sheet1-Unnamed_2
Caption: All Differentially Expressed circRNA  Click here for additional data file
Genes (1588): AAGAB AASS AATF ABCC1 ABCD3 ABHD2 ABI1 ABI2 ABL2 ABLIM1 ACADM ACAP2 ACBD6 ACP6 ACSL3 ACSS3 ACTR10 ACTR6 ACVR2A ACYP2 ADAM22 ADAM32 ADAMTS6 ADD3 ADGRB3 ADGRL3 ADGRV1 ADPGK AEBP2 AFAP1 AFDN AFF1 AFF2 AFF3 AFF4 AFTPH AGAP1 AGBL3 AGGF1 AGK AGPS AGTPBP1 AHI1 AIG1 AK6 AKAP12 AKAP7 AKAP9 AKR1A1 AKT3 ALAS1 ALDH3A2 ALMS1 ALS2 AMD1 AMY2B ANK1 ANK3 ANKAR ANKHD1 ANKIB1 ANKRD12 ANKRD13C ANKRD17 ANKRD36 ANKRD36B ANKRD36C ANKRD42 ANKS1B ANO4 AP3B1 AP3B2 AP3S1 AP4E1 APBB2 APC APLF APP APPL1 AQR ARAP2 ARB2A ARCN1 ARF3 ARF4 ARFGEF1 ARFGEF2 ARFGEF3 ARHGAP10 ARHGAP12 ARHGAP21 ARHGAP26 ARHGAP32 ARHGAP5 ARHGEF12 ARHGEF26 ARHGEF7 ARID1A ARID1B ARID4A ARL13B ARL8B ARMC2 ARMH3 ARPIN-AP3S2 ARPP21 ASAP1 ASB3 ASCC3 ASH1L ASH2L ASPH ASPHD1 ASXL1 ASXL2 ATAD1 ATAD2 ATAD2B ATE1 ATF1 ATG4C ATL2 ATM ATP23 ATP2B1 ATP2B4 ATP2C1 ATP5F1C ATP6V0A1 ATP6V1D ATP8A2 ATP9A ATP9B ATRNL1 ATRX ATXN1 ATXN10 ATXN2 ATXN7 AUTS2 AXL BABAM1 BACH1 BANP BARD1 BAZ1B BAZ2B BBS9 BBX BCLAF3 BDP1 BEND6 BICD1 BICRAL BIRC6 BLTP1 BMAL2 BMERB1 BMP2K BMPR2 BPTF BRAF BRD10 BROX BRWD1 BRWD3 BTBD10 BTBD7 BUD23 C10orf90 C2CD5 C2orf42 C3 C6orf136 CA8 CACNA1A CACNA1C CACNA2D1 CACNB4 CADM1 CADPS CADPS2 CAMK2A CAMK2G CAMK4 CAMKMT CAMLG CAMSAP1 CAMSAP2 CANX CAP2 CAPRIN1 CAPZA1 CARF CARNMT1 CASK CASP8AP2 CBFA2T2 CBL CBR4 CCAR1 CCDC125 CCDC126 CCDC146 CCDC148 CCDC175 CCDC30 CCDC40 CCDC66 CCDC7 CCDC88A CCDC9 CCDC90B CCDC91 CCNY CCSER2 CCT2 CCT3 CCZ1 CCZ1B CD99L2 CDC14B CDC27 CDC42BPA CDC42BPB CDH20 CDK13 CDK14 CDK17 CDK8 CDKAL1 CDYL CDYL2 CEP112 CEP162 CEP192 CEP350 CEP70 CEP85 CEP85L CEP95 CERCAM CERS6 CFAP210 CFAP300 CFAP97 CFLAR CGNL1 CHD1L CHD2 CHD6 CHD7 CHD9 CHM CHPT1 CHST15 CHSY1 CIRBP CIZ1 CKAP5 CLASP1 CLEC16A CLIP1 CLIP2 CLIP4 CLK1 CLNS1A CLPX CLTA CNOT1 CNOT2 CNOT6L CNTLN CNTN1 CNTN6 CNTRL COA1 COG2 COG6 COL21A1 COP1 COPA COQ8B CORO1C COX5A CPEB3 CPLANE1 CPQ CPSF6 CRBN CRCP CREBBP CREBRF CRIM1 CRKL CRPPA CSE1L CSGALNACT2 CSNK1G3 CSPP1 CSRNP2 CSTF3 CTBP1 CTC1 CTCF CTNND2 CUL2 CUL3 CUL5 CUX1 CWC27 CWF19L2 CYFIP2 CYP2J2 CYP2U1 DAP3 DBP DCAF17 DCAF6 DCBLD2 DCLK2 DCUN1D4 DDAH1 DDX17 DDX3Y DDX6 DEK DENND1A DENND2A DENND4A DENND5B DENND6A DEPDC5 DGKB DGKD DGKE DGKH DGKI DHX16 DHX29 DIP2C DISC1 DLG1 DLGAP1 DMD DMXL1 DNA2 DNAAF11 DNAH14 DNAH5 DNAI4 DNAJB12 DNAJC2 DNAJC3 DNAJC6 DNM3 DOCK1 DOCK11 DOCK4 DOP1B DPF3 DPP10 DPY19L1 DPYSL2 DRC1 DRC8 DROSHA DTNA DYM DYNC1H1 DYNC1I1 DYNC1LI1 DYNC2H1 DYNC2I1 DYNC2LI1 DYRK1A DZIP1 DZIP3 ECE1 ECPAS EDIL3 EEA1 EED EEF1AKMT1 EEFSEC EFCAB11 EFCAB13 EGLN1 EHBP1 EIF3D EIF3H EIF3J EIF4E3 EIF4G3 ELF2 ELK4 ELMOD3 ELP3 EMC2 EML2 EML5 EML6 EMSY ENGASE ENOPH1 EP300 EPB41L2 EPB41L4B EPB41L5 EPHB4 EPHX2 EPS15 EPSTI1 ERBB4 ERBIN ERC1 ERC2 ERCC4 ERCC6L2 ERI3 ERMARD ESCO1 ESYT2 ETFA ETNK1 ETV5 ETV6 EVI5 EXOC5 EXOC6 EXOC6B EXOSC1 EXTL3 EYA1 EYA3 EZH1 FAF1 FAM114A2 FAM117B FAM120A FAM120B FAM13B FAM169A FAM185A FAM193A FAM193B FAM216A FAM53B FANCL FARP2 FARS2 FARSA FASTKD1 FAT1 FAT3 FBRS FBXL13 FBXL17 FBXL2 FBXO11 FBXO25 FBXO38 FBXO7 FBXO9 FBXW11 FBXW4 FBXW7 FCHO2 FCHSD2 FGD4 FGD6 FGF12 FGFR1 FGFR2 FGGY FHIP2A FIP1L1 FKBP8 FLT3 FMN1 FMN2 FMNL2 FNBP1 FNBP4 FNDC3B FNIP1 FNTA FOCAD FOXJ3 FOXK2 FOXN2 FOXP1 FRA10AC1 FRMPD3 FTO FUT8 G3BP1 GAB1 GABPB1 GABPB2 GABRB2 GABRG3 GALK2 GALNT13 GAPVD1 GARNL3 GAS2 GAS7 GBF1 GCN1 GDI2 GFM2 GIGYF2 GIN1 GINM1 GKAP1 GLCCI1 GLCE GLE1 GLG1 GLI3 GLIS1 GLIS2 GLIS3 GLS GMPS GNAO1 GNAQ GNB1 GNB4 GOLGA1 GOLGB1 GOLM1 GOLM2 GOLPH3 GON4L GPATCH2L GPBP1 GPBP1L1 GPHN GPHRA GPI GPR137B GPSM2 GRHPR GRIK2 GRK3 GRK4 GRM1 GRM4 GSE1 GSK3B GSPT1 GSR GTF2I GTF2IRD2 GUCY1A2 H2AZ2 HABP4 HACE1 HADHB HAGH HAT1 HDAC11 HDAC9 HDGFL3 HECTD1 HECTD4 HECW2 HERC1 HERC4 HERPUD2 HFM1 HIBADH HIF1A HIKESHI HIPK2 HIPK3 HIVEP3 HM13 HMBOX1 HMGCL HMGCLL1 HMGCS1 HNRNPA2B1 HNRNPC HNRNPM HOMER1 HOOK3 HP1BP3 HPCAL1 HPS4 HPS5 HSPA4 HSPA9 HTT HUWE1 HYCC1 IARS1 IBTK ICA1 IDE IFFO1 IFNAR1 IFNGR2 IFT46 IGF2R IKBKB ILF2 ILKAP ILRUN INO80 INTS14 INTS6L INTU IPO7 IQCK IQGAP1 ITCH ITFG2 ITGAM ITPKC ITPR2 JHY JMJD1C JPH1 KANK1 KANK2 KANSL1 KANSL1L KAT6B KATNAL1 KATNAL2 KCMF1 KCNH1 KCNH5 KCNH7 KCNK2 KCNMA1 KCNN2 KCTD3 KDM1A KDM1B KDM4B KDM4C KDM5A KDM8 KHDC4 KHDRBS1 KHDRBS3 KIAA0319L KIAA1549L KIDINS220 KIF16B KIF1B KIF20B KIF2C KIF3B KIF6 KITLG KLC1 KLHDC1 KLHDC10 KLHL2 KLHL24 KLHL3 KLHL5 KLHL8 KMT2A KMT2C KMT2E KMT5B KPNA5 KPNB1 KRABD5 KRIT1 KTN1 L3MBTL4 LARP1B LCLAT1 LCOR LCORL LDLRAD3 LEPROTL1 LIFR LINS1 LMBR1 LMBRD1 LMO1 LMTK2 LONP2 LPAR1 LPGAT1 LPP LPXN LRBA LRCH1 LRCH2 LRCH3 LRP1B LRP6 LRRC4C LUC7L2 LUZP2 LZIC MAGI1 MAGI2 MAGOH MALT1 MAML2 MAML3 MAN1A2 MAN2A1 MANBA MAP2K4 MAP2K5 MAP3K1 MAP3K4 MAP3K5 MAP4 MAP4K3 MAP4K5 MAP7 MAPK1 MAPK8 MAPK9 MAPKAP1 MAPT MARCHF6 MARK4 MAST3 MATR3 MBD2 MBD5 MBOAT2 MCCC1 MCF2L2 MCM3AP MCTP1 MCU MDGA1 MDN1 ME2 MED12L MED13 MED13L MEIS3 MEMO1 MERTK METTL3 METTL6 METTL8 MFN2 MFSD8 MGA MGAT5 MIA2 MIB1 MICU1 MIER1 MIGA1 MIMS1 MINDY3 MITD1 MKLN1 MLH3 MLIP MNAT1 MNT MOBP MORF4L1 MPDZ MRE11 MRPL30 MRPS35 MRRF MSANTD3-TMEFF1 MSH3 MSL1 MSRA MTCH2 MTCL1 MTCL2 MTDH MTHFD2L MTMR3 MTO1 MTOR MTUS1 MVB12B MVP MYCBP2 MYH10 MYO18A MYO1E MYO5A MYO9A MYO9B MYT1L N4BP1 N4BP2L2 NAA25 NAA38 NAB1 NADK2 NALCN NAPEPLD NARS2 NASP NAV3 NAXD NBAS NBEA NCAM2 NCAN NCAPG NCOA1 NCOA2 NCOA3 NCOR2 NDST3 NDUFA10 NDUFS1 NECTIN3 NEDD4L NEIL3 NEK1 NEK11 NEK4 NEMF NETO2 NEURL1 NF1 NFASC NFAT5 NFATC3 NFIB NFIX NFKB1 NHSL1 NIPBL NIPSNAP2 NKAP NLGN1 NLK NPAS3 NPAT NPEPPS NPHP1 NR3C2 NRCAM NRDC NRG4 NRIP1 NRXN1 NRXN2 NRXN3 NSD1 NSD2 NT5DC3 NTRK2 NTRK3 NUCB1 NUDC NUDT4 NUDT9 NUP153 NUP42 NUP54 NUP98 OCRL OGA OGDH OGG1 OMA1 OPHN1 ORC4 ORC5 OSBPL1A OTUD7B OXCT1 PACRGL PAFAH1B2 PAIP2 PAK2 PAK3 PAK5 PALS1 PAN3 PANK3 PAPOLA PAPSS1 PARD3 PARN PATL1 PAX3 PCCA PCDH7 PCLO PCM1 PCMTD1 PCNT PCNX1 PCNX2 PDAP1 PDCD11 PDCD4 PDE4B PDE4D PDE4DIP PDE7B PDE8A PDHX PDIA3 PDIA4 PDK1 PDS5A PDXDC1 PDZD2 PEAK1 PER3 PEX3 PEX6 PGAP1 PHACTR3 PHAX PHC3 PHF12 PHF20 PHF20L1 PHF21A PHF7 PHF8 PHIP PHKB PHKG1 PHLPP1 PI4KB PIAS1 PICALM PIEZO2 PIGN PIK3C2A PIK3C3 PIK3R1 PIK3R3 PIKFYVE PIP5K1C PITPNB PITPNC1 PJA2 PKN2 PKNOX1 PKNOX2 PLCE1 PLCL2 PLEKHA5 PLEKHH2 PLEKHM1 PLEKHM2 PLEKHM3 PLOD2 PLPBP PLPP4 PLPPR5 PLTP PLXNC1 PMS1 PNN POGZ POLB POLD1 POLI POLK POM121 POMT1 POU2F1 PPA2 PPFIA1 PPHLN1 PPIL4 PPIL6 PPM1B PPM1D PPP1CB PPP1R12A PPP1R13B PPP1R21 PPP2R2B PPP3CC PPP4R1 PPP4R3A PPP6R2 PPP6R3 PPWD1 PRCP PRDM2 PRDM5 PREX1 PREX2 PRKAA1 PRKACB PRKAG2 PRKCA PRKCB PRMT2 PRMT5 PROX1 PRPSAP2 PRRC2B PRRC2C PRRG1 PRUNE1 PRUNE2 PSD3 PSEN1 PSMA7 PSMB1 PSMD5 PSME3IP1 PTBP3 PTK2 PTN PTP4A2 PTPN12 PTPN13 PTPN4 PTPRA PTPRM PTPRR PTPRZ1 PUM1 PUS7L QDPR QKI QSER1 QTMAN R3HDM1 RAB10 RAB18 RAB1A RAB23 RAB2A RAB3GAP1 RAB3IP RAB5IF RAB6A RAD23B RALBP1 RALGAPA1 RANBP2 RANBP9 RAP1GDS1 RAPGEF2 RAPGEF5 RARS1 RASA2 RASA3 RASGRF2 RASGRP1 RBFOX1 RBM23 RBM26 RBM27 RBM33 RBM39 RBM4 RBM5 RBM6 RBMS2 RC3H2 RCAN3 RDH11 REEP3 RELCH RELL1 RELN REPS1 REPS2 RERE REV1 REV3L REXO4 RFC1 RFX1 RFX3 RFX4 RGPD6 RGPD8 RGS7 RHBDD1 RHOBTB3 RIC3 RIC8B RICTOR RILPL1 RIMBP2 RIMS1 RIMS2 RIPK1 RLF RMDN3 RNASEH2B RNF10 RNF115 RNF13 RNF130 RNF138 RNF144A RNF149 RNF168 RNF169 RNF180 RNF19A RNF19B RNF214 RNF216 RNF220 RNF38 RNGTT ROBO1 ROCK1 RPAP2 RPRD1A RPRD1B RPS6KA3 RPS6KA5 RPS6KB1 RPS6KC1 RPTOR RREB1 RSF1 RSRC1 RSU1 RTN3 RTN4 RUFY2 RUNDC3B RUNX1 RUNX1T1 RUSC2 RYK SAFB SAFB2 SAMD4A SAMD8 SANBR SAP130 SASH1 SATB1 SATB2 SBDS SCAF11 SCAF8 SCAP SCAPER SCLT1 SCMH1 SCN8A SCYL2 SDCCAG8 SDF4 SDHAF2 SEC11A SEC24B SEC31A SEC62 SEC63 SEMA4B SENP2 SENP6 SEPSECS SEPTIN10 SEPTIN7 SERGEF SERPINE2 SESTD1 SETBP1 SETD2 SETD3 SETDB2 SFMBT2 SGCE SGMS1 SGPL1 SH3D19 SH3GL3 SH3RF1 SHKBP1 SHOC2 SHPRH SIAE SIN3A SIPA1L1 SIPA1L3 SIRT5 SKIL SLAIN1 SLAIN2 SLC11A2 SLC12A2 SLC15A4 SLC25A16 SLC25A24 SLC25A26 SLC25A43 SLC2A13 SLC30A6 SLC30A7 SLC33A1 SLC35D2 SLC35F5 SLC37A3 SLC38A1 SLC39A8 SLC4A4 SLC4A7 SLC60A2 SLC7A6 SLC8A1 SLC8A2 SLF1 SLK SLMAP SLTM SLX4IP SMAD4 SMAD5 SMAP1 SMAP2 SMARCA5 SMARCC1 SMARCD1 SMC1A SMC3 SMG1 SMO SMYD3 SND1 SNRPN SNTB2 SNTG1 SNX1 SNX11 SNX13 SNX14 SNX25 SOBP SOD2 SORBS1 SOS2 SOX13 SOX6 SP100 SPAG16 SPAG9 SPAST SPATA6 SPATA7 SPATS2L SPECC1 SPECC1L SPEN SPG21 SPHKAP SPI1 SPIDR SPPL3 SRBD1 SRCAP SRGAP2 SRGAP2C SRPK2 SRRM1 SRSF4 SSBP2 SSH2 SSR1 SSX2IP ST18 ST3GAL5 ST3GAL6 ST6GAL2 ST7L STAM STAM2 STAMBPL1 STAU2 STK3 STK33 STK39 STK40 STRN STRN3 STX12 STX16 STX17 STX6 STXBP4 STXBP5L SUCLG2 SUCO SULF2 SUMF1 SUPT3H SUPT5H SUSD1 SUSD6 SUV39H2 SUZ12 SWT1 SYMPK SYNC SYNE1 SYNE2 SYNJ1 SYT1 SYT14 TAB2 TACC1 TADA2A TAF2 TAMM41 TANC1 TANC2 TANK TAOK3 TARS3 TASOR TBC1D1 TBC1D12 TBC1D2B TBC1D31 TBCD TBCEL TBPL1 TCEA1 TCF12 TCF4 TDRD3 TEAD1 TENM3 TERF2 TET1 TET2 TEX2 TEX9 TFAP4 TFDP2 TFEC TGFB1 TGFBR3 THSD1 TIA1 TIAM1 TIMM23 TIMM23B TIMMDC1 TIPIN TJP1 TLCD4-RWDD3 TLK1 TLL1 TM7SF3 TM9SF3 TMCC1 TMEFF1 TMEM116 TMEM131 TMEM132C TMEM132D TMEM135 TMEM138 TMEM165 TMEM181 TMEM245 TMEM38A TMEM50A TMEM87A TMOD2 TMOD3 TMTC2 TNFAIP8L2-SCNM1 TNFRSF21 TNIK TNPO1 TNPO3 TNRC6B TNRC6C TOP1 TPCN1 TPST1 TRA2B TRAF5 TRAPPC6B TRAPPC8 TRAPPC9 TRDMT1 TRHDE TRIM2 TRIM24 TRIM33 TRIM37 TRIM72 TRIM9 TRIP12 TRPC1 TRPM7 TRPS1 TRUB1 TSEN2 TSN TSPAN15 TTBK2 TTC13 TTC19 TTC28 TTC3 TTC39C TTC7B TTLL11 TTLL5 TTLL7 TUBGCP3 TULP4 TUSC3 TUT4 TUT7 TXNL4B TXNRD1 TYW1B UBA2 UBAC2 UBAP2 UBAP2L UBE2D2 UBE2G1 UBE2K UBE2Q2 UBE2R2 UBE2V2 UBE3A UBE4B UBN2 UBQLN1 UBR1 UBR2 UBR5 UBXN2A UBXN4 UBXN7 UGGT1 UGP2 UHRF2 UIMC1 UNC13B UNC13C UNC79 UPF2 URI1 USP10 USP24 USP25 USP3 USP30 USP31 USP32 USP33 USP34 USP45 USP48 USP54 USP7 USP8 USP9Y UTP18 UTRN UXS1 VAMP3 VAPA VAPB VCAN VEZT VIRMA VMP1 VN1R1 VPS13A VPS13C VPS13D VPS35L VPS37A VPS53 VRK1 VRK2 VTI1A VWA3A VWA8 WAC WASHC3 WDFY1 WDPCP WDR1 WDR17 WDR20 WDR31 WDR37 WDR41 WDR49 WDR7 WNK1 WWC3 XPNPEP3 XPO1 XRN2 XYLT1 YAF2 YME1L1 YPEL2 YY1AP1 ZBTB10 ZBTB11 ZBTB20 ZBTB35 ZBTB44 ZBTB46 ZC3H12C ZC3H13 ZC3H18 ZC3H6 ZC3H7A ZC3H7B ZC3HC1 ZCCHC17 ZCCHC2 ZDHHC21 ZDHHC7 ZEB1 ZFAND6 ZFAT ZFPM2 ZFX ZFY ZFYVE16 ZFYVE26 ZGRF1 ZHX3 ZKSCAN1 ZMYM2 ZMYM4 ZMYND11 ZMYND8 ZNF124 ZNF133 ZNF148 ZNF208 ZNF236 ZNF268 ZNF277 ZNF292 ZNF362 ZNF407 ZNF418 ZNF430 ZNF462 ZNF483 ZNF493 ZNF521 ZNF532 ZNF562 ZNF577 ZNF608 ZNF638 ZNF644 ZNF652 ZNF680 ZNF74 ZNF766 ZNF800 ZNF81 ZNF823 ZNF827 ZNF841 ZNF91 ZSCAN26 ZSWIM5 ZSWIM6 ZZEF1 ZZZ3

Column: peerj-10-14552-s007.xlsx-Sheet1-node2
Caption: hsa_circ_0008922-miRNA-mRNA networks.Raw data for Figure 8  Click here for additional data file
Genes (201): ABCB9 ABCC5 ABL2 ACER2 ACSL6 ACTA1 ACVR2A ADAMTS15 ADRB2 ADRB3 AEN AGAP1 AMOT AMT APBB3 ARHGAP28 ARK2C ARL5A ASAP1 ATP2A2 ATP8B4 B3GNT7 BACH1 BEND4 BIN3 C18orf21 C19orf47 CADM2 CBX5 CD59 CDC25A CDC34 CDKN1A CEP120 CLCN5 CLDN16 COL4A1 COL4A2 COX11 CPA4 CPEB2 CRTAM DDTL DDX19B DIP2A DMD DORIP1 DPP6 DTX2 DTX4 E2F2 EDEM3 EEA1 EEF2K EFHD2 EIF4G2 ELF4 ENTPD7 EPHA4 ERCC4 ERCC6 ESR2 FASLG FGD6 FGF11 FIGNL2 FNDC3A FNDC3B FNIP1 FRMD4B FZD3 GALC GAN GAS7 GJC1 GNG5 GNPTAB GPCPD1 GPR26 GRPEL2 GXYLT1 GYG2 HIP1 HMGA2 HOOK1 HOXA1 HSPA14 IGDCC4 IGF1R IKZF2 IL13 IMPG2 INSR IRS2 ITGB3 KCNC2 KCTD21 KIAA1958 KLF8 KLHL31 LAMP2 LIMD2 LIN28A LIN28B LINGO1 LIPH LRIG2 MAP3K1 MAP3K9 MASP1 MDM4 MTDH NGF NME4 NME6 NRAS ONECUT2 OPA3 OSBPL3 OSMR P4HA2 PAN3 PAPPA PARP8 PBX3 PCGF3 PDE12 PDP2 PDPR PIGA PIK3IP1 PLA2G3 PLEKHA8 PLXNC1 POGZ POLL POLR3D PPP1R15B PRLR PRPF38B PRTG PTAFR RALB RANBP2 RASGRP1 RDX RGS16 RGS6 RIMOC1 RNF20 RUFY3 SEMA4G SENP5 SGIP1 SIGLEC14 SKIL SLC10A7 SLC16A9 SLC22A23 SLC25A27 SLC2A12 SLC31A2 SMARCAD1 SMC1A SNX30 SOCS4 SPRYD4 SRGAP1 STARD13 STK40 STX3 SUB1 TAF9B TGFBR1 TGFBR3 THOC2 TMC7 TMEM167A TMPPE TRANK1 TRIM67 TRIM71 TSEN34 TSHZ2 UGCG UTRN VAV3 VCF1 VSTM2L WDR37 WNT9B XK XKR8 XYLT1 YOD1 ZBP1 ZBTB8B ZNF275 ZNF644 ZNF689 ZNF784
